Gene lists read by software from the paper's tables and supplementary files (Rummagene). Names were converted to human gene symbols, whatever the organism studied; row order is not kept.

Genes (13): BCL2 MMP2 GDF15 CORIN NPPA MMP9 NOX4 POSTN BGN NPPB CYBB TPM1 NOX1
Column: mmr-22-05-4151.nxml--Gene
Caption: TNF-α, IL-6, BNP, ROS, MDA, SOD, NOX1, NOX2 and NOX4 were measured using ELISA (**Table III**)  Myocardial content of genes in CON (n=8), DOX (n=12) and DOX+Val (n=12) groupsReninALDMDASODROSTNF-αIL-6BNPNOX1NOX2NOX4

Genes (8): NOX4 CYBB NPPB SOD1 IL6 ROS1 ABCD1 NOX1
Column: mmr-22-05-4151.nxml--Protein_ng_ml

Paper: PMC7533445
